Gene lists read by software from the paper's tables and supplementary files (Rummagene). Names were converted to human gene symbols, whatever the organism studied; row order is not kept.

Genes (223): A1CF, ABCC6, ACAD11, ACAT1, ACMSD, ACOT1, ACSL1, ACY3, ADA, ADAMTS10, AGT, AGTR1, AGXT2, AIFM1, ALPI, ALPL, ANKS4B, ANLN, ANPEP, AOX1, APOM, AQP1, AQP9, ARL4C, ASPA, ASPDH, AUH, AUTS2, BASP1, BBOX1, BEST4, BHMT, BHMT2, BSPRY, C1QL1, C1QTNF1, C1R, C1S, C1orf115, C1orf210, C5orf46, CCN5, CD44, CEBPB, CERCAM, CFH, CLDN10, CLDN2, CLEC18B, CMBL, COL1A1, COL1A2, COL5A1, COL6A2, COL6A3, CPA4, CREB3L3, CTHRC1, CUBN, CYP17A1, CYP27A1, CYP2J2, CYP4A11, CYS1, DDC, DEPDC7, DHDH, DHTKD1, DIO1, DMGDH, DNAJB13, DPF3, DPYS, EAF2, EFHD1, EMCN, ENAM, ENTPD2, ESPN, ESRRG, ETNK2, F2RL1, FAP, FGFR3, FKBP10, G6PC1, GATM, GCHFR, GGT1, GIPC2, GLTPD2, GLYAT, GLYATL1, GOT1, GPT, GRAMD1C, GSTA1, GSTA2, GUCA2B, HHLA2, HNF1A, HNF4G, HRH2, IL17RB, IL1R2, IL6, IMPDH1, JAK3, KCNK5, KHK, KIF12, KRT19, LDHD, LGALS2, LGALS4, LIF, LOXL2, LRP2, MDK, MGAM, MME, MMP19, MMP9, MT1E, MT1X, MT2A, MUC20, MXRA8, MYOM3, NAT8, NGEF, NHERF4, NLRP6, NRXN2, NTM, OGDHL, P4HA3, PALM3, PCCA, PCK1, PCSK5, PDGFRL, PDZK1, PDZK1IP1, PGCKA1, PHYH, PIPOX, PLA2G12B, PLAUR, PLCH2, PLIN2, PLP2, PNMA6A, PPDPFL, PPFIBP2, PRAP1, PREX2, PRLR, PRODH2, PRRX1, PTHLH, PTPN3, RAP1GAP, RBP5, RCAN1, RERGL, RIN1, RNF186, RUNX1, RUNX2, SCG2, SCGB3A2, SERPINE1, SERPINF1, SHMT1, SLC13A2, SLC16A13, SLC17A1, SLC17A3, SLC17A4, SLC17A9, SLC1A1, SLC22A2, SLC22A4, SLC23A1, SLC25A34, SLC25A42, SLC28A1, SLC36A2, SLC38A4, SLC39A5, SLC43A3, SLC44A4, SLC4A4, SLC5A1, SLC5A10, SLC5A12, SLC6A13, SLC7A9, SPNS2, SRPX2, SSTR1, SUSD2, SYT12, TGFBI, THBS2, TIMP1, TM4SF5, TM6SF2, TMEM106A, TMEM132A, TMEM44, TPMT, TRIB3, TRIM10, TRIM15, UBE2C, UCHL1, UGT2B7, UPB1, VCAN, WDR72, ZNF711
Column: IJC-152-66-s006.xlsx-S2-Table-S2_223_overlapped_differentially_expressed_genes
Caption: clusters identified a total of 223 overlapping differentially expressed genes (DEGs) (Figure 3A, Table **S2**)  Table S2 223 overlapped differentially expressed genes  Click here for additional data file

Genes (72): AAAS, ADPGK, ALDOA, ALDOB, ALDOC, BPGM, ENO1, ENO2, ENO3, GAPDH, GAPDHS, GCK, GCKR, GNPDA1, GNPDA2, GPI, HK1, HK2, HK3, NDC1, NUP107, NUP133, NUP153, NUP155, NUP160, NUP188, NUP205, NUP210, NUP214, NUP35, NUP37, NUP42, NUP43, NUP50, NUP54, NUP58, NUP62, NUP85, NUP88, NUP93, NUP98, PFKFB1, PFKFB2, PFKFB3, PFKFB4, PFKL, PFKM, PFKP, PGAM1, PGAM2, PGK1, PGK2, PGM2L1, PGP, PKLR, PKM, POM121, POM121C, PPP2CA, PPP2CB, PPP2R1A, PPP2R1B, PPP2R5D, PRKACA, PRKACB, PRKACG, RAE1, RANBP2, SEC13, SEH1L, TPI1, TPR
Column: IJC-152-66-s001.xlsx-S1-Table-S1_Results_of_consistent_clustering_and_prognostic_analysis
Caption: prognosis and 11 genes were negatively associated with prognosis in 768 ccRCC patients (Table **S1**)  Table S1 Results of consistent clustering and prognostic analysis  Click here for additional data file

Genes (62): ABCC6, ACOT1, ACSL1, ANLN, AOX1, AQP1, AUH, AUTS2, BASP1, C1QL1, C1orf210, CD44, CERCAM, CLEC18B, CMBL, COL5A1, COL6A2, CPA4, CUBN, CYP4A11, DEPDC7, DMGDH, EAF2, EMCN, ENTPD2, F2RL1, G6PC1, GATM, GIPC2, GPT, HHLA2, HNF4G, HRH2, IMPDH1, KCNK5, KIF12, LRP2, MDK, MGAM, MT1X, MUC20, NTM, OGDHL, PCCA, PCK1, PCSK5, PGCKA1, PLA2G12B, PPDPFL, PTHLH, RBP5, RNF186, SLC17A9, SLC1A1, SLC22A2, SLC39A5, TMEM106A, TMEM132A, UBE2C, UCHL1, UPB1, WDR72
Column: IJC-152-66-s004.xlsx-S5-Table-S5_Principal_component_analysis
Caption: glycolytic genes on the human reference genome hg38. A principal component analysis (PCA, Table **S5**)  Table S5 Principal component analysis  Click here for additional data file

Paper: PMC9796246
